Gene lists read by software from the paper's tables and supplementary files (Rummagene). Names were converted to human gene symbols, whatever the organism studied; row order is not kept.

Genes (23): SLC22A1, SLC22A11, SLC22A13, SLC22A14, SLC22A15, SLC22A16, SLC22A17, SLC22A2, SLC22A3, SLC22A4, SLC22A5, SLC67A1, SLCO1A2, SLCO1B1, SLCO1B3, SLCO1C1, SLCO2A1, SLCO2B1, SLCO3A1, SLCO4A1, SLCO4C1, SLCO5A1, SLCO6A1
Column: pone.0223807.s003.docx-0-Transporter
Caption: data of [46]. No statistically significant correlations between expression levels and sensitivity were observed (**S2 Table**)  Analysis of correlations between b-AP15 sensitivity and solute carrier (SLC) family expression.Data on b-AP15 sensitivity was retrieved from the dtp.cancer.gov website and solute carrier expression from reference [44]. Both positive and negative correlations were observed, none being statistically significant at p = 0.05.(DOCX)  Click here for additional data file

Paper: PMC6804958
